Paper: PMC3422407
Source: Rummagene, which extracts columns of genes from supplementary tables. Genes are given as human symbols even where the study used another organism, and not in the table's order.

Column: nihms-370050.nxml--Novel_congenital
Caption: highly conserved, or deleterious variants in the remaining 57 Rhythmonome genes are reported in **Table 1**  Novel,(26) rare, missense variants confirmed by Sanger sequencingKCNH2CACNA1CAKAP9SNTA1KCND3GPD1LRYR2CACNB2KCNN3PPP2R3AAKAP7APLP2ATP2A2AKAP6ZFHX3JPH3CALRJPH2
Genes (5): AKAP9, CACNA1C, CACNB2, GPD1L, RYR2

Column: nihms-370050.nxml--Novel_remaining
Genes (10): AKAP6, AKAP7, APLP2, ATP2A2, CALR, JPH2, JPH3, KCNN3, PPP2R3A, ZFHX3
